Paper: PMC13487861
Gene lists read by software from the paper's tables and supplementary files (Rummagene). Names were converted to human gene symbols, whatever the organism studied; row order is not kept.

Column: EPI4-9999-0-s004.docx-2-Gene; EPI4-11-1395-s003.docx-2-Gene
Genes (7): CDKL5, DEPDC5, KCNQ2, PCDH19, SCN1A, SCN2A, STXBP1

Column: EPI4-9999-0-s002.docx-0-Gene; EPI4-11-1395-s001.docx-0-Gene
Genes (26): CACNA1A, CACNA2D2, CNOT9, DHX16, DHX30, GABRA1, GABRB3, GABRG2, GRIN2A, GRIN2B, GRIN2D, HCN1, HCN2, KCNA2, KCNB1, KCNQ2, KCNQ3, KCNQ5, KCNT1, SCN1A, SCN2A, SCN8A, SLC13A5, SLC2A1, STX1B, STXBP1

Column: EPI4-9999-0-s002.docx-0-Gene_1; EPI4-11-1395-s001.docx-0-Gene_1
Genes (26): ASXL3, BPTF, CUL4B, DEPDC5, DLL1, GATAD2B, IQSEC2, KMT5B, MAST1, MAST3, MAST4, MTOR, NBEA, NCKAP1, NPRL2, NPRL3, PAX6, PCDH19, PHF21A, PHF6, PLXNA1, SEMA6B, SETD1A, SETD1B, SHANK3, SYN1

Column: EPI4-9999-0-s002.docx-0-Gene_2; EPI4-11-1395-s001.docx-0-Gene_2
Genes (25): AFDN, CDKL5, CUL3, DHX9, EEF1A2, GPT2, INTS11, INTS8, KANSL1, MBD5, MCPH1, NAA10, NAA15, RELN, SIK1, SPTAN1, SPTBN1, SPTBN4, SYNGAP1, TCF4, TRIP12, USP9X, WDR62, ZMIZ1, ZMYND8
